Paper: PMC7285458
Gene lists read by software from the paper's tables and supplementary files (Rummagene). Names were converted to human gene symbols, whatever the organism studied; row order is not kept.

Column: 12860_2020_286_MOESM1_ESM.doc-0-
Caption: significantly reduced infarct size and improved LV functional recovery in an I/R-injured heart (Fig. **S1**)  Additional file 1: Fig. S1. The effects of SP on I/R-injured heart. Fig. S2. RA1 day I/R EDCs and RA1 day SP + I/R EDCs did not show cTnl expression. Fig. S3. Characterization of NK1R-expressing c-Kit+ CPCs. Fig. S4. NK1R inhibitor blocks SP-stimulated the cell proliferation, migration, and cardiosphere formation of RA c-Kit+ CPCs. Fig. S5. NK1R inhibitor blocks SP-stimulated the cardiomyocyte differentiation of RA c-Kit+ CPCs
Genes (11): ATXN1 GATA4 KIF4A MEF2C NANOG NKX2-5 PECAM1 POU5F1 SMN1 SOX2 TACR1
